Paper: PMC11061294
Source: Rummagene, which extracts columns of genes from supplementary tables. Genes are given as human symbols even where the study used another organism, and not in the table's order.

Column: 41467_2024_47943_MOESM6_ESM.xlsx-3-Unnamed_1
Genes (430): COL21A1, EPHA10, HLA-DPA1, ASTE1, SH3YL1, PKNOX2, ZNF461, GPD1L, SLC36A1, LIN9, IWS1, ARMC9, DPYSL2, KCNAB1, CRIPT, FARP1, EEPD1, RFFL, SERPINE1, PRKDC, LGALS3BP, VPS13B, KLHDC4, HLA-DMA, ZDHHC4, KCNN1, CGNL1, CCL26, SCLT1, DPH1, ATP8B3, THNSL2, UBE2U, RTKN2, PCDH7, LRRC45, EVX2, CCDC88B, PAN2, ATM, PRDM8, LDB2, TRIP6, PLEKHG5, PIGW, ELL2, HIPK2, BCL11A, SLITRK5, EML5, COPZ2, C3orf70, TAB2, CD22, PADI2, NDRG2, TMOD2, LYRM1, KCNQ5, ETV6, MYC, CRYBB2, CTDSPL2, NGF, GLB1L, NUP93, PLXNA4, PSMB10, BIN3, UBAC2, FXYD7, ZGRF1, PAFAH2, FAM78B, SECTM1, PRKD2, SPTBN2, TNRC18, AMPD3, PGCKA1, UNC93B1, ING3, VDR, NCLN, NOTCH1, OTUD7B, MARVELD3, CUX1, MPST, COLEC11, CES5A, IDO1, AKAP9, CELSR1, SLC1A4, KIF9, COL16A1, HPSE2, DOCK2, B3GALT1, BST1, DDX41, EFEMP1, MYO15B, PALM, LPP, GALK2, ABI3BP, ATF6, CREB5, DACH1, GRAMD1C, ALDH1L2, FGF17, KANK4, WDFY4, TRPC4AP, ERC2, C5AR2, SHISA7, CCDC93, RUNX1, NPAS3, EPHX1, SORBS2, OLFM4, PURA, TRPV4, CCDC14, JUN, KDM2B, SMTN, SLC9A9, DOK3, FAIM, AGBL4, DCHS1, MRC2, RASSF5, LZTFL1, FGFR2, CUL9, ZIC4, CCDC149, COPS2, EPHA2, ALS2CL, DEPTOR, HSPG2, MYOZ3, AK7, WNK4, KCNQ3, ABR, FBN1, ACBD3, DYSF, CSGALNACT1, ZBTB16, B3GALT6, SENP5, LCP1, SAMD4A, GRHL2, FAM20C, RP9, MDN1, SHOX2, SESN2, RCSD1, STXBP6, LDB3, BIRC6, WWC1, CD164, SLC26A1, SOCS5, ENOX1, NTN4, FMN1, PREPL, ALDH1A2, CYP4A11, TRIM59, ZFP14, SV2C, RHCG, FCHSD2, ARRB1, SMARCA2, TJP1, KDM4B, PARP4, ABCC1, HLF, CD28, MVK, SCARA5, SLC9D1, ZC3HAV1, DOCK1, RAPGEF3, NFKB2, CELSR3, DTNBP1, AKR1B15, LRP1B, LRRC72, TRAPPC10, PLAC8, DMPK, SLC15A2, MEIS1, TMEM217, GDPD4, ASIP, KCNJ10, FRMD3, ABCA2, WDR86, BAZ1B, NFYC, NAV1, SMG6, DOCK5, HLA-DQB2, UBE2J2, SIX5, GPC6, FAM135B, C2CD2, RASGRP3, ZNF638, MAU2, DIAPH3, ARL5C, SDK1, PIEZO2, TNK2, GLB1L2, OSBPL10, LDLRAP1, ADHFE1, ARHGAP28, OTX1, PCDHGA1, UPP1, HDAC4, ANKRD28, CIRBP, TNS1, SLC16A14, LMTK2, MYLK, RMI2, LYSMD2, PSMB2, TBXAS1, SLAMF7, NSD1, TAPBP, NEK11, KLHDC10, CAMTA1, CLMN, ADCY8, ENPP6, NRP1, FOXF2, PRDM16, COL9A1, TMUB2, SHC4, SUMO2, IGSF22, JRK, UQCC1, BCL2L2-PABPN1, NFYA, SHC2, SLCO2B1, LILRB1, ACOXL, DLGAP2, CSF1, ADAMTS12, MROH2A, ARL8A, SNTG1, WDR91, NFAT5, ST6GALNAC2, MTA3, CACNA2D3, NRF1, NDUFA3, RASGRF2, CXCL13, PTH1R, PIF1, ENKUR, PRTG, AFF1, PAX5, ACSL6, STK36, PON3, ROBO4, OLFM1, MYO16, SOBP, MYO19, ICA1L, GLB1, OLFML2A, CLN5, CNOT6L, MTOR, TGM6, ANO8, INTS9, CCDC85A, MAN2A1, DEF6, EMB, MYO7B, GPC5, ATL3, IDO2, ITGB8, ZNF641, MYOF, TGM5, BCL7C, ELAVL2, AKAP3, R3HCC1, C2CD2L, RAC3, JPH3, TOP1MT, RFT1, DDX54, SDCCAG8, L3MBTL4, ATP2B4, FLI1, PKN3, PPP2R5A, SH3RF3, CASP10, MAZ, PDE9A, GORASP2, PLXNB1, ALX3, PFKFB3, ZNF648, MAP7D1, LYVE1, HHIPL1, MOXD1, COL4A2, HECA, URM1, DUSP3, RASSF4, ABTB2, DENND1B, ACYP2, MYO1H, HIC1, SDF4, SGMS2, SLC16A1, PRELP, CEP295, LSR, OSCAR, GPR160, DCAF10, POLR3B, DUSP15, IFT38, MAPKBP1, SH3GLB1, GMEB2, NPHS1, TBCD, NLRC5, ESRRG, PIGF, TAF4, CD6, MGMT, B3GAT1, CTAGE1, PEPD, CHST1, ITGA2, MMAB, SART1, CASKIN2, MYH3, KLHL18, LMX1A, THBD, CWH43, RFC2, ANKFN1, CASP7, SORCS2, NDN, ZIM2, RGS12, ALCAM, LRRFIP1, PHACTR1, ARHGEF40, TGM3, ABCC11, SLC35A3, DSG2, MBP, C3orf22, CENPN, RIOK1, C1S, CAGE1, CTNND1
